Gene lists read by software from the paper's tables and supplementary files (Rummagene). Names were converted to human gene symbols, whatever the organism studied; row order is not kept.

Genes (59): ECE1, TBP, LRPAP1, MME, EPHA5, KLK1, PIN1, CTNNA3, CHCHD10, ACTB, EPHA6, TFAM, OLR1, BDNF, A2M, NOTCH3, LRRK2, DCTN1, ESR1, CSF1R, ABHD12, PRNP, CRMP1, ESR2, DCAF17, PARK7, FUS, GRIN2B, CST3, ERMP1, ATP7B, IDE, APOC1, NEDD9, TOMM40, ATP13A2, CHCHD2, NRG1, DAPK1, PGBD1, CTSD, MTHFR, ACAN, ACE, MYH13, IL13, CALHM1, SNCB, NOS1, MPO, NCSTN, APBB3, VLDLR, GBA1, IL6R, TF, MAPK8IP1, MAPT, DNMT1
Column: ACN3-7-1985-s003.xlsx-sheet-Gene_symbol
Caption: Table S3. Rare variants of other neurodegenerative‐related genes and functionally‐related genes  Click here for additional data file

Genes (11): CD33, BIN1, SORL1, PTK2B, MS4A6A, TREM2, CLU, ABCA7, CR1, FERMT2, ABCA1
Column: ACN3-7-1985-s002.xlsx-Sheet1-Gene_symbol
Caption: Table S2. Rare variants of AD risk genes  Click here for additional data file

Paper: PMC7545599
